Gene lists read by software from the paper's tables and supplementary files (Rummagene). Names were converted to human gene symbols, whatever the organism studied; row order is not kept.

Genes (678): ABCC9 ABCG1 ABCG2 ABI3 ACAN ACSBG1 ACSL1 ACSL5 ACSM5 ACTG2 ADAM33 ADAM8 ADAP1 ADCK5 ADCY2 ADGRE2 ADGRE5 ADGRG6 ADGRV1 ADORA1 ADRA2A AGT AIF1 AKR1C1 AKR1C3 ALDH16A1 ALDH1A3 ALDOC ALKAL2 ALPK3 ANGEL1 ANKH APH1B APOC2 APOD AQP4 AQP9 ARHGAP22 ARHGAP25 ARHGAP30 ARL4A ARL4D ARMC3 ARPC1B ATP1A2 ATP6V1B2 AURKB AVPR1A AZIN2 B3GNT7 BAALC BAG3 BCAT1 BIN1 BOC BRINP1 BSCL2 BTBD17 C1QA C1QB C1QC C1QL1 C1QL2 C1QTNF3 C2 C3 C7orf57 CA10 CA8 CARD16 CASP1 CASQ1 CCDC175 CCDC177 CCDC3 CCDC74A CCDC74B CCL3 CCL3L3 CCL4 CCL4L2 CCN1 CCN2 CCNB1 CCND1 CCNO CCR1 CCR5 CCR7 CCRL2 CD163 CD180 CD300A CD300LB CD36 CD4 CD40 CD53 CD5L CD68 CD83 CD84 CD86 CDCP1 CDO1 CDON CEBPA CENPF CEP55 CFAP126 CFAP144 CFAP210 CFAP276 CFAP43 CFAP52 CFAP54 CFAP90 CFAP91 CFAP96 CFD CHAC1 CHFR CHI3L1 CHIT1 CHRDL1 CHRM3 CHST11 CIMAP3 CKAP2L CLDN6 CLEC7A CLU CMKLR1 CNTN1 COL1A1 COL1A2 COL20A1 COL3A1 COL6A3 COL9A3 CORO1A CORO7 COX6A2 COXFA4L3 CPVL CREG1 CRHR2 CRYAB CRYBB1 CRYM CSF3R CSKMT CSPG4 CSRP2 CTHRC1 CTSC CX3CL1 CX3CR1 CXCL16 CXCL2 CXCL3 CYP1B1 CYTH1 DAAM2 DAB2 DCN DCSTAMP DDIT4 DHRS9 DIO2 DIXDC1 DKK3 DLGAP5 DLX1 DLX5 DMRT3 DNAH6 DNAH7 DNAI4 DNAJB13 DNM3 DOCK10 DOCK8 DOK5 DRC11 DUSP2 DUSP6 DYNLT5 E2F7 EBI3 ECRG4 EFHD1 EFHD2 ELAPOR1 ELAVL2 ELFN1 EMX1 ENTREP1 EOMES EPHA3 ETS2 EVI2A EXPH5 EZR FABP3 FABP4 FABP7 FAHD2B FAM107A FAM47E FAM89A FANK1 FBN2 FCER1G FCGR1A FCGR2A FCGR3A FERMT3 FEZF2 FGD3 FGF12 FGF14 FGFR2 FIBIN FILIP1 FKBP5 FKBP9 FMNL1 FMNL3 FMO1 FNIP2 FOLH1 FOLR2 FOS FOSB FOXJ1 FSTL1 FURIN FXYD5 FYB1 FZD2 GAB3 GABRA4 GABRB1 GABRG1 GAD1 GAD2 GADD45B GAL3ST1 GALNT16 GALR1 GCNT1 GDPD2 GLCE GLI3 GLIPR1 GLUL GMIP GNA15 GNG3 GPC4 GPD1 GPR156 GPR17 GPR35 GPR65 GPX3 GRIA2 GRIK2 GRIK3 GRK3 GRM3 GRM7 GRN GSDME GSX1 GSX2 GYPC H1-2 H2AC8 H2BC11 H2BC18 H2BC21 H2BC26 H2BC5 H2BC8 H3C10 HAVCR2 HBEGF HCK HEATR5A HEG1 HES1 HGF HIF1A HKDC1 HMGCS1 HPSE HSPB1 HSPB6 HSPB8 HTR2A ICAM1 IFI44L IFNLR1 IGF1 IGF2 IGFBP7 IGSF1 IGSF6 IL10RA IL13RA2 IL18 IL18BP IL1A IL1B IL1RAP IL1RN IL4R IL6 INTU IPCEF1 IQCH IRF8 ISLR ITGAL ITGAX ITGB2 ITIH2 KCND2 KCNE4 KCNJ5 KCNK13 KCNN3 KHDRBS3 KICS2 KIFC1 KLHL6 LAIR1 LAMB2 LAPTM5 LCP1 LGALS9 LHFPL3 LILRA2 LILRA6 LILRB4 LIMCH1 LINGO1 LIPG LOC124904411 LOXL2 LPCAT2 LPXN LRIG3 LRMDA LRRC25 LRRC34 LRRC3B LRRC4C LRRC55 LRRC9 LRRIQ1 LSP1 LUM LURAP1L LUZP2 LY6H LY86 MAD1L1 MAGI2 MAML2 MAP3K1 MAP3K19 MAP6 MAPK13 MAPK15 MAST4 MATK MBP MFAP2 MFAP4 MFSD1 MGP MICA MITF MKI67 MLC1 MLF1 MMP19 MMP2 MMP3 MMP9 MNDA MNMIP1 MOXD1 MPEG1 MS4A14 MS4A4A MSMO1 MSR1 MT1E MT1X MTTP MVP MYCT1 MYO3A MYOZ2 NAALADL1 NABP1 NBPF26 NCAN NCAPH NCF1 NCF2 NDST2 NECTIN1 NEU4 NEUROD1 NEUROD2 NGF NHLH1 NKAIN3 NKX2-2 NLRP3 NNAT NPL NRBP2 NRG1 NRIP3 NRN1 NXPH1 OAS1 OASL OGFRL1 OLFML3 OLIG1 OLIG2 OLR1 OMG OPCML OSCAR OSM OTOS P2RX4 P2RX7 P2RY1 PALMD PAQR5 PAQR6 PARVB PARVG PAX6 PBXIP1 PCDH17 PCOLCE PDCD1 PDE1A PDE3B PDGFA PDGFB PDGFRA PDGFRB PDK1 PEA15 PECAM1 PHC2 PIK3AP1 PIK3R5 PIK3R6 PILRA PLA2G15 PLA2G3 PLA2G7 PLAC9 PLAGL1 PLBD1 PLCD1 PLCE1 PLCG2 PLD4 PLEK PLEKHA2 PLEKHG4B PLEKHO2 PLIN5 PLLP PLPP4 PLVAP PON2 PPARG PPBP PPP1R1B PRDM1 PREP PRKCB PRKG1 PTAFR PTGDS PTGER3 PTGER4 PTGS1 PTP4A2 PTPRC PTPRE PTPRT PTX3 PYROXD2 RAB29 RAB3IL1 RAB42 RAMP1 RAMP3 RAPGEF1 RASAL3 RASSF5 RBM47 REM2 RGN RGS1 RGS10 RNASE1 RNF144B RNPEPL1 RPS6KA1 RSPH1 RTN1 RTN4R RUNX1 S100A2 S100A3 S100B S1PR1 S1PR3 SACK1B SALL3 SAMHD1 SAPCD2 SCGN SCIN SERPINA1 SERPINB1 SERPIND1 SERPINF1 SFN SFRP1 SFRP4 SGK1 SGO2 SH3KBP1 SH3TC1 SHD SHISA9 SHROOM3 SIGLEC10 SIGLEC14 SIGLEC8 SIRPA SIRPB1 SIRT2 SLAMF7 SLC11A1 SLC15A3 SLC16A10 SLC16A3 SLC17A7 SLC17A9 SLC29A1 SLC29A3 SLC31A2 SLC39A12 SLC43A3 SLC44A1 SLC67A1 SLC6A6 SLC7A7 SLCO1C1 SLCO4A1 SLITRK3 SMAP2 SNX8 SOWAHD SOX10 SOX3 SP100 SPAG17 SPAG6 SPEF1 SPI1 SPINT1 SPMIP6 SPOUT1 SPTLC2 SPX SQOR SSTR2 ST3GAL5 ST3GAL6 ST6GAL1 ST8SIA5 STAB1 STK32B STMN2 STON2 STOX1 STRA6 STX11 STX7 SUSD1 SVIL SWAP70 SYK SYNDIG1 SYT17 SYT6 TALDO1 TASL TBC1D2 TBR1 TBXAS1 TCIM TEDC1 TEX26 TFAP2C TFF3 THEMIS2 THY1 TIPE2 TKTL1 TLR1 TLR2 TLR7 TMC2 TMEM140 TMEM14A TMEM176A TMEM221 TMEM35A TMEM47 TMT1A TNF TNFRSF10C TNFRSF1B TNFSF15 TNFSF8 TNR TNS3 TOP2A TP53I11 TPPP3 TPSAB1 TPSB2 TREM2 TRIM2 TRPC4 TRPV2 TSPAN2 TSPAN4 TUNAR TYROBP UAP1L1 UBE2C UGT8 VAMP8 VAT1L VEPH1 VMO1 VSIG4 WAS WDFY4 WDHD1 WDR49 WNT11 WNT5A XIRP1 XKR7 ZFP36L1 ZNF471
Column: 41467_2024_48118_MOESM4_ESM.xlsx-DE_Fetal_CD140a_vs_A2B5-Ensembl_ID

Genes (679): ABCC9 ABCG1 ABCG2 ABI3 ACAN ACSBG1 ACSL1 ACSL5 ACSM5 ACTG2 ADAM33 ADAM8 ADAP1 ADCK5 ADCY2 ADGRE2 ADGRE5 ADGRG6 ADGRV1 ADORA1 ADRA2A AGT AIF1 AKR1C1 AKR1C3 ALDH16A1 ALDH1A3 ALDOC ALKAL2 ALPK3 ANGEL1 ANKH APH1B APOC2 APOD AQP4 AQP9 ARHGAP22 ARHGAP25 ARHGAP30 ARL4A ARL4D ARMC3 ARPC1B ATP1A2 ATP6V1B2 AURKB AVPR1A AZIN2 B3GNT7 BAALC BAG3 BCAT1 BIN1 BOC BRINP1 BSCL2 BTBD17 C1QA C1QB C1QC C1QL1 C1QL2 C1QTNF3 C2 C3 C7orf57 CA10 CA8 CARD16 CASP1 CASQ1 CCDC175 CCDC177 CCDC3 CCDC74A CCDC74B CCL3 CCL3L1 CCL4 CCL4L2 CCN1 CCN2 CCNB1 CCND1 CCNO CCR1 CCR5 CCR7 CCRL2 CD163 CD180 CD300A CD300LB CD36 CD4 CD40 CD53 CD5L CD68 CD83 CD84 CD86 CDCP1 CDO1 CDON CEBPA CENPF CEP55 CFAP126 CFAP144 CFAP210 CFAP276 CFAP43 CFAP52 CFAP54 CFAP90 CFAP91 CFAP96 CFD CHAC1 CHFR CHI3L1 CHIT1 CHRDL1 CHRM3 CHST11 CIMAP3 CKAP2L CLDN6 CLEC7A CLU CMKLR1 CNTN1 COL1A1 COL1A2 COL20A1 COL3A1 COL6A3 COL9A3 CORO1A CORO7 COX6A2 COXFA4L3 CPVL CREG1 CRHR2 CRYAB CRYBB1 CRYM CSF3R CSKMT CSPG4 CSRP2 CTHRC1 CTSC CX3CL1 CX3CR1 CXCL16 CXCL2 CXCL3 CYP1B1 CYTH1 DAAM2 DAB2 DCN DCSTAMP DDIT4 DHRS9 DIO2 DIXDC1 DKK3 DLGAP5 DLX1 DLX5 DMRT3 DNAH6 DNAH7 DNAI4 DNAJB13 DNM3 DOCK10 DOCK8 DOK5 DRC11 DUSP2 DUSP6 DYNLT5 E2F7 EBI3 ECRG4 EFHD1 EFHD2 ELAPOR1 ELAVL2 ELFN1 EMX1 ENTREP1 EOMES EPHA3 ETS2 EVI2A EXPH5 EZR FABP3 FABP4 FABP7 FAHD2B FAM107A FAM47E FAM89A FANK1 FBN2 FCER1G FCGR1A FCGR2A FCGR3A FERMT3 FEZF2 FGD3 FGF12 FGF14 FGFR2 FIBIN FILIP1 FKBP5 FKBP9 FMNL1 FMNL3 FMO1 FNIP2 FOLH1 FOLR2 FOS FOSB FOXJ1 FSTL1 FURIN FXYD5 FYB1 FZD2 GAB3 GABRA4 GABRB1 GABRG1 GAD1 GAD2 GADD45B GAL3ST1 GALNT16 GALR1 GCNT1 GDPD2 GLCE GLI3 GLIPR1 GLUL GMIP GNA15 GNG3 GPC4 GPD1 GPR156 GPR17 GPR35 GPR65 GPX3 GRIA2 GRIK2 GRIK3 GRK3 GRM3 GRM7 GRN GSDME GSX1 GSX2 GYPC H1-2 H2AC18 H2AC19 H2AC8 H2BC11 H2BC18 H2BC21 H2BC26 H2BC5 H3C10 HAVCR2 HBEGF HCK HEATR5A HEG1 HES1 HGF HIF1A HKDC1 HMGCS1 HPSE HSPB1 HSPB6 HSPB8 HTR2A ICAM1 IFI44L IFNLR1 IGF1 IGF2 IGFBP7 IGSF1 IGSF6 IL10RA IL13RA2 IL18 IL18BP IL1A IL1B IL1RAP IL1RN IL4R IL6 INTU IPCEF1 IQCH IRF8 ISLR ITGAL ITGAX ITGB2 ITIH2 KCND2 KCNE4 KCNJ5 KCNK13 KCNN3 KHDRBS3 KICS2 KIFC1 KLHL6 LAIR1 LAMB2 LAPTM5 LCP1 LGALS9 LHFPL3 LILRA2 LILRA6 LILRB4 LIMCH1 LINGO1 LIPG LOXL2 LPCAT2 LPXN LRIG3 LRMDA LRRC25 LRRC34 LRRC3B LRRC4C LRRC55 LRRC9 LRRIQ1 LSP1 LUM LURAP1L LUZP2 LY6H LY86 MAD1L1 MAGI2 MAML2 MAP3K1 MAP3K19 MAP6 MAPK13 MAPK15 MAST4 MATK MATR3 MBP MFAP2 MFAP4 MFSD1 MGP MICA MITF MKI67 MLC1 MLF1 MMP19 MMP2 MMP3 MMP9 MNDA MNMIP1 MOXD1 MPEG1 MS4A14 MS4A4A MSMO1 MSR1 MT1E MT1X MTTP MVP MYCT1 MYO3A MYOZ2 NAALADL1 NABP1 NBPF26 NCAN NCAPH NCF1 NCF2 NDST2 NECTIN1 NEU4 NEUROD1 NEUROD2 NGF NHLH1 NKAIN3 NKX2-2 NLRP3 NNAT NPL NRBP2 NRG1 NRIP3 NRN1 NXPH1 OAS1 OASL OGFRL1 OLFML3 OLIG1 OLIG2 OLR1 OMG OPCML OSCAR OSM OTOS P2RX4 P2RX7 P2RY1 PALMD PAQR5 PAQR6 PARVB PARVG PAX6 PBXIP1 PCDH17 PCOLCE PDCD1 PDE1A PDE3B PDGFA PDGFB PDGFRA PDGFRB PDK1 PEA15 PECAM1 PHC2 PIK3AP1 PIK3R5 PIK3R6 PILRA PLA2G15 PLA2G3 PLA2G7 PLAC9 PLAGL1 PLBD1 PLCD1 PLCE1 PLCG2 PLD4 PLEK PLEKHA2 PLEKHG4B PLEKHO2 PLIN5 PLLP PLPP4 PLVAP PON2 PPARG PPBP PPP1R1B PRDM1 PREP PRKCB PRKG1 PTAFR PTGDS PTGER3 PTGER4 PTGS1 PTP4A2 PTPRC PTPRE PTPRT PTX3 PYROXD2 RAB29 RAB3IL1 RAB42 RAMP1 RAMP3 RAPGEF1 RASAL3 RASSF5 RBM47 REM2 RGN RGS1 RGS10 RNASE1 RNF144B RNPEPL1 RPS6KA1 RSPH1 RTN1 RTN4R RUNX1 S100A2 S100A3 S100B S1PR1 S1PR3 SACK1B SALL3 SAMHD1 SAPCD2 SCGN SCIN SERPINA1 SERPINB1 SERPIND1 SERPINF1 SFN SFRP1 SFRP4 SGK1 SGO2 SH3KBP1 SH3TC1 SHD SHISA9 SHROOM3 SIGLEC10 SIGLEC14 SIGLEC8 SIRPA SIRPB1 SIRT2 SLAMF7 SLC11A1 SLC15A3 SLC16A10 SLC16A3 SLC17A7 SLC17A9 SLC29A1 SLC29A3 SLC31A2 SLC39A12 SLC43A3 SLC44A1 SLC67A1 SLC6A6 SLC7A7 SLCO1C1 SLCO4A1 SLITRK3 SMAP2 SNX8 SOWAHD SOX10 SOX3 SP100 SPAG17 SPAG6 SPEF1 SPI1 SPINT1 SPMIP6 SPOUT1 SPTLC2 SPX SQOR SSTR2 ST3GAL5 ST3GAL6 ST6GAL1 ST8SIA5 STAB1 STK32B STMN2 STON2 STOX1 STRA6 STX11 STX7 SUSD1 SVIL SWAP70 SYK SYNDIG1 SYT17 SYT6 TALDO1 TASL TBC1D2 TBR1 TBXAS1 TCIM TEDC1 TEX26 TFAP2C TFF3 THEMIS2 THY1 TIPE2 TKTL1 TLR1 TLR2 TLR7 TMC2 TMEM140 TMEM14A TMEM176A TMEM221 TMEM35A TMEM47 TMT1A TNF TNFRSF10C TNFRSF1B TNFSF15 TNFSF8 TNR TNS3 TOP2A TP53I11 TPPP3 TPSAB1 TPSB2 TREM2 TRIM2 TRPC4 TRPV2 TSPAN2 TSPAN4 TUNAR TYROBP UAP1L1 UBE2C UGT8 VAMP8 VAT1L VEPH1 VMO1 VSIG4 WAS WDFY4 WDHD1 WDR49 WNT11 WNT5A XIRP1 XKR7 ZFP36L1 ZNF471
Column: 41467_2024_48118_MOESM4_ESM.xlsx-DE_Fetal_CD140a_vs_A2B5-External_Gene_Name

Genes (2286): A2M ABCA1 ABCC4 ABCD2 ABCG1 ABCG2 ABHD15 ABHD2 ABHD8 ABI3 ABLIM1 ABTB3 ACACB ACAN ACHE ACKR1 ACSF2 ACSL1 ACSL5 ACSM5 ACTA2 ACTG2 ACTL6B ACTN2 ADA ADAM11 ADAM12 ADAM28 ADAM9 ADAMDEC1 ADAMTS10 ADAMTS12 ADAMTS2 ADAMTS3 ADAMTS7 ADAMTS8 ADAMTS9 ADAP1 ADAP2 ADCY8 ADCYAP1 ADD2 ADGRA1 ADGRE2 ADGRE5 ADGRL3 ADGRV1 ADM ADM2 ADORA1 ADORA3 ADPRH ADRA2A ADRA2C ADRB1 ADRB2 AEN AFAP1L2 AFDN AFF2 AFF3 AGAP1 AGTPBP1 AGTRAP AHDC1 AHR AIF1 AJAP1 AK1 AK5 AKAIN1 AKAP5 AKR1C3 AKT3 ALCAM ALDH1A2 ALDH1A3 ALDH3B1 ALDH5A1 ALG3 ALKAL2 ALOX5AP ALPK1 ALPK3 ALPL AMBN AMER2 AMER3 AMIGO1 AMIGO2 AMOT AMPD3 ANGPTL2 ANKRD18A ANKRD29 ANKRD53 ANO4 ANO6 ANO8 ANXA4 ANXA5 AOAH AOX1 AP3B2 APBB1IP APBB3 APC2 APCDD1L APLP1 APOBR APOC1 APOC2 APOD APOE APOL4 APOL6 AQP9 ARFGEF3 ARHGAP10 ARHGAP20 ARHGAP22 ARHGAP25 ARHGAP28 ARHGAP30 ARHGAP31 ARHGAP33 ARHGAP42 ARHGAP6 ARHGAP9 ARHGEF26 ARHGEF5 ARID3B ARK2C ARL2BP ARL4A ARL4D ARL9 ARPC1B ARRDC2 ARSF ARSJ AS3MT ASAH1 ASCC3 ASIC4 ASPHD1 ASS1 ASTN2 ASXL3 ATL1 ATOH8 ATP10A ATP10B ATP13A3 ATP13A4 ATP2A3 ATP2B2 ATP2C2 ATP6V0A4 ATP6V0D2 ATP6V1G2 ATP8A1 ATP8A2 ATP8B4 AUTS2 AVPI1 AZIN2 B2M B3GALT1 B3GALT2 B3GNT7 B4GALNT1 B4GALNT4 B4GALT1 B4GALT6 BAALC BACE2 BAMBI BASP1 BATF BAZ2B BCAN BCAT1 BCHE BCL11A BCL11B BCL2 BCL2A1 BCL3 BCL6 BCOR BEND4 BEST3 BHLHE22 BHLHE41 BICDL1 BIN1 BIRC3 BLACAT1 BMERB1 BMP2 BMP6 BMP8B BMPR1B BOC BRCA2 BRINP1 BRINP2 BRINP3 BRME1 BRSK1 BSN BST2 BTBD17 BTBD8 BTBD9 BTK BTN3A1 BTN3A3 C11orf96 C14orf132 C1QA C1QB C1QC C1QL1 C1QTNF4 C1orf21 C2 C20orf96 C2CD2 C2orf80 C3 C3AR1 C3orf52 C3orf70 C4A C4B C4orf33 C5 C5AR1 C7 C8orf34 CA10 CA11 CA8 CABLES1 CABP7 CACNA1A CACNA1B CACNA1E CACNA1H CACNA2D4 CACNB1 CACNB3 CACNG1 CACNG5 CADM2 CADPS2 CALB1 CALB2 CALCRL CAMK2B CAMK2D CAMK2G CAMK4 CAMKK1 CAMKV CAMSAP3 CAPN5 CARD6 CARHSP1 CARMIL2 CARMIL3 CASK CASP1 CASP4 CASP6 CASP8 CASQ1 CASS4 CAV1 CAV2 CAVIN3 CAVIN4 CBFA2T2 CBFA2T3 CBLN2 CBLN4 CCBE1 CCDC112 CCDC122 CCDC136 CCDC177 CCDC186 CCDC69 CCDC74B CCDC80 CCDC85C CCDC86 CCDC88C CCDC92B CCER2 CCL2 CCL20 CCL22 CCL24 CCL3 CCL3L3 CCL4 CCL4L2 CCN1 CCN3 CCND1 CCNG2 CCNI CCP110 CCR1 CCR5 CCR7 CCRL2 CCSAP CCSER1 CD109 CD14 CD163 CD180 CD2 CD22 CD24 CD247 CD274 CD300A CD300C CD300E CD300LB CD302 CD33 CD36 CD38 CD3D CD3E CD3G CD4 CD40 CD53 CD5L CD63 CD68 CD80 CD82 CD83 CD84 CD86 CD9 CD93 CDC14B CDC42EP3 CDC42EP4 CDCA7 CDH10 CDH12 CDH13 CDH20 CDH23 CDH3 CDH7 CDH8 CDHR3 CDK5 CDK5R1 CDK5R2 CDKL1 CDKL2 CDKL5 CDKN2A CDKN2B CDKN2D CDO1 CDON CDS1 CEBPA CEBPB CECR2 CELF3 CELF5 CELSR1 CELSR2 CELSR3 CENPVL3 CEP15 CFLAR CGAS CGREF1 CH25H CHAC1 CHAD CHD3 CHDH CHGA CHGB CHI3L1 CHIT1 CHN2 CHRDL1 CHRM1 CHRM3 CHRNA3 CHRNB2 CHRNB4 CHST11 CHST7 CITED4 CKB CLDN1 CLDN10 CLEC5A CLEC7A CLSTN2 CLVS1 CLVS2 CMKLR1 CMKLR2 CMPK2 CMTM5 CMTM7 CMTM8 CNIH2 CNIH3 CNMD CNP CNR1 CNTN1 CNTN2 CNTNAP3 CNTNAP3B CNTNAP5 COBL COL19A1 COL1A1 COL20A1 COL22A1 COL6A3 COL8A1 COL9A1 COL9A3 COLGALT2 COPRS CORO2B COTL1 COXFA4L3 CPLANE1 CPLX2 CPM CPNE8 CPVL CPZ CRABP1 CRACD CRACDL CRB2 CREB3L4 CREG1 CRH CRHBP CRHR2 CRIP2 CRLF2 CRMP1 CROCC CRYAB CRYBB1 CSDC2 CSF1 CSF1R CSF2RA CSGALNACT1 CSMD1 CSMD3 CSPG4 CSPG5 CSRNP3 CSRP2 CST3 CTHRC1 CTNNAL1 CTNS CTSA CTSB CTSC CTSD CTSH CTSL CTSS CTSZ CTXND1 CUX2 CX3CL1 CXCL16 CXCL8 CYB5R2 CYBB CYP1B1 CYP2J2 CYTH4 CYTIP CYTL1 DAAM1 DAAM2 DAB2 DACH2 DACT1 DAPK1 DAPP1 DAZ1 DBI DBN1 DBX2 DCLK3 DCSTAMP DCX DDAH2 DDX60L DEFB135 DENND2D DES DGKB DGKG DHRS9 DIO2 DIO3 DIP2B DIPK1A DIPK1C DIRAS2 DIRAS3 DISC1 DISP2 DISP3 DIXDC1 DKK1 DKK3 DKKL1 DLG2 DLK1 DLX5 DLX6 DMC1 DMD DMRT1 DMRT2 DMRTA2 DNAAF9 DNAH10 DNM1 DNM3 DNMT3B DOCK10 DOCK2 DOCK6 DOCK8 DOK2 DOK4 DOK5 DOK6 DOP1B DPF3 DPP10 DPP4 DPP6 DPP7 DPYSL2 DPYSL3 DPYSL5 DRAM1 DSG2 DSP DUOX1 DUSP10 DUSP2 DUSP5 DUSP6 DYNC1I1 E2F8 EBI3 ECRG4 EEF1AKMT1 EEF1AKMT4 EFEMP1 EFHD1 EFNA3 EFNA5 EFNB2 EFNB3 EFR3B EGFL7 EGR2 EHD3 EHD4 ELAPOR1 ELAVL2 ELAVL3 ELAVL4 ELF1 ELF4 ELFN1 ELFN2 ELK3 ELL2 ELL3 ELMO1 ELN EMID1 EMILIN2 EMILIN3 EML1 EMP1 EMX1 EMX2 ENC1 ENDOD1 ENG ENKUR ENO2 ENOSF1 ENPP2 ENTPD1 ENTREP1 EOGT EOMES EPB41L2 EPB41L4B EPCIP EPHA3 EPHA4 EPHA5 EPHA7 EPHB1 EPHB3 EPHB6 EPHX2 EPN2 ERBB3 ERG ERV3-1 ESM1 ESPN ETS1 ETS2 ETV1 EVA1B EVA1C EVI2A EVI2B EXOC4 EYA1 EYA2 EYA4 EZR FA2H FABP3 FABP4 FABP5 FADS3 FAH FAHD2B FAM107A FAM110C FAM111B FAM117B FAM124A FAM13A FAM171A2 FAM181B FAM193B FAM222A FAM241B FAM3B FAM53B FAM89A FARP2 FAS FAT1 FAT4 FAXDC2 FBLN1 FBLN2 FBLN5 FBXL2 FCER1G FCGBP FCGR1A FCGR2A FCGR3A FCGRT FCHO1 FCN1 FCRLA FERMT1 FERMT3 FEZF2 FGD4 FGF1 FGF11 FGF13 FGF14 FGF9 FGFBP3 FGFR2 FGL1 FGR FHDC1 FIBCD1 FIBIN FILIP1 FKBP11 FKBP1B FMNL1 FMOD FN3K FNBP1L FOLR2 FOSL1 FOXG1 FOXN3 FOXN4 FOXO1 FOXO6 FOXP2 FOXP4 FPR1 FREM2 FRMD3 FRMD4A FRMD4B FRMD6 FRMPD2 FRRS1L FRS3 FSD1L FSTL5 FTL FUT9 FXYD5 FZD2 FZD7 FZD8 FZD9 G0S2 GAB3 GABRA2 GABRA3 GABRA4 GABRA5 GABRB1 GABRB2 GABRE GABRG1 GABRG2 GABRQ GAD1 GADD45B GADD45G GAL GAL3ST1 GALNT10 GALNT13 GALNT15 GALNT16 GALNT9 GALR1 GAP43 GAREM1 GARIN5A GARNL3 GAS2 GASK1B GATM GBA1 GBE1 GCG GCK GCNT1 GDF15 GDF6 GDNF GFOD1 GFRA1 GGTA1 GHR GJA1 GJB1 GJB2 GJC1 GK GLDC GLI2 GLI3 GLIPR1 GLIPR2 GLMP GLRA2 GLRB GLRX5 GMFG GMPR GNA15 GNAL GNAO1 GNAZ GNB4 GNG3 GNG7 GNLY GOLGA6L4 GOLGA6L9 GOLGA7B GOLGA8A GP1BB GPAT3 GPC2 GPC4 GPNMB GPR12 GPR132 GPR137B GPR139 GPR155 GPR156 GPR158 GPR17 GPR171 GPR183 GPR34 GPR37L1 GPR39 GPR50 GPR61 GPR65 GPR84 GPRC5A GPRC5B GPRIN3 GPSM3 GPX3 GRAMD1B GRAMD2B GRAMD4 GRB14 GREB1 GRIA2 GRIA4 GRID1 GRID2 GRIK2 GRIK4 GRIN1 GRIP2 GRM2 GRM3 GRM5 GRM8 GRN GSE1 GSX1 GSX2 GUCA1A GUCY1A2 GXYLT2 GYG1 GZMA H2AJ H2BC5 H2BC6 HAGHL HAPLN3 HAS1 HAS2 HAVCR2 HBA1 HBA2 HBB HBG1 HBG2 HBZ HCAR2 HCFC1R1 HCK HCLS1 HCN3 HCN4 HCST HDAC9 HECTD4 HECW1 HEG1 HEPACAM HEPH HEPN1 HES6 HEXA HEXB HEY1 HEY2 HHEX HHIP HHIPL1 HIC1 HID1 HIF1A HIF3A HIVEP2 HK2 HKDC1 HLA-B HLX HM13 HMGA1 HMGA2 HMSD HMX1 HPDL HPGDS HPSE HRK HS1BP3 HS3ST1 HS3ST3A1 HS3ST3B1 HS3ST5 HS6ST3 HSBP1L1 HSFX1 HSPA12A HSPB6 HTATIP2 HTR2A HTR2B HUNK ICA1 ICAM1 ICOSLG ID1 ID3 IER3 IFFO2 IFI16 IFI30 IFI44 IFNAR2 IFNLR1 IGDCC3 IGF2 IGF2BP2 IGFBP3 IGFBP5 IGFBPL1 IGSF1 IGSF21 IGSF3 IGSF6 IGSF8 IGSF9 IGSF9B IKBKE IKZF3 IL10RA IL12RB1 IL13RA1 IL17D IL17RD IL18 IL18R1 IL1A IL1B IL1R1 IL1RAP IL1RAPL1 IL1RN IL36R IL3RA IL4I1 IL4R IL6R IL6ST ILDR2 INA INAVA INHBA INKA2 INPP5J INSM1 INSYN2A INSYN2B INTU IPCEF1 IPO4 IQCN IQSEC2 IRAK2 IRF5 IRF8 IRX1 IRX2 ISG20 ISLR ISLR2 ISYNA1 ITGA5 ITGA8 ITGAM ITGAV ITGAX ITGB2 ITGB5 ITGB8 ITIH2 ITM2A ITPKA ITPRID1 ITPRIPL2 JAG1 JAG2 JAK3 JAKMIP1 JHY JPH1 JUN KALRN KANK1 KANTR KAT2B KAT6B KBTBD8 KCNAB1 KCNB2 KCND2 KCNE3 KCNF1 KCNG1 KCNH5 KCNH7 KCNIP1 KCNIP3 KCNIP4 KCNJ10 KCNJ16 KCNJ3 KCNJ5 KCNJ9 KCNK1 KCNK13 KCNK3 KCNK9 KCNMA1 KCNMB4 KCNN1 KCNN3 KCNQ3 KCNQ5 KCNS1 KCNS3 KCNV1 KCTD13 KCTD16 KCTD7 KDR KERA KHDRBS2 KHDRBS3 KIAA0040 KIAA0319 KIAA0408 KIF13A KIF21A KIF21B KIF26A KIF26B KIF3C KIF5A KIF5C KIFC2 KIFC3 KIRREL2 KIZ KLF15 KLF7 KLF8 KLHL13 KLHL14 KLHL3 KLHL35 KLHL4 KLHL6 KLRB1 KLRC2 KLRC3 KNDC1 KRABD2 L1CAM L3HYPDH L3MBTL1 LACC1 LACTB2 LAIR1 LAMA3 LAMA4 LAPTM4B LAPTM5 LAT2 LCK LCP1 LCP2 LDLRAD3 LDLRAD4 LDOC1 LEMD1 LGALS9 LGMN LGR4 LHFPL2 LHFPL3 LHFPL6 LHX6 LILRA2 LILRA6 LILRB3 LILRB4 LIMCH1 LIMS1 LIMS2 LIMS3 LIN7B LINGO1 LINGO3 LIPA LIPG LIX1 LMO3 LMTK1 LNX1 LOC102723996 LOC728743 LONRF3 LOXL1 LOXL2 LPAR2 LPAR5 LPCAT2 LPL LPXN LRFN5 LRP1B LRP8 LRRC15 LRRC17 LRRC25 LRRC3 LRRC3B LRRC45 LRRC4C LRRC55 LRRC7 LRRK2 LRRN1 LRRTM1 LRRTM3 LRRTM4 LRTM2 LSAMP LSMEM1 LST1 LTB LTBR LUZP2 LY6H LY86 LY96 LYN LYPD1 LYPD6 LYPD6B LYZ LZTS1 MAEL MAG MAGEE1 MAGI2 MALL MAMDC2 MAML2 MAML3 MAMLD1 MAMSTR MAN2A1 MANBA MAP1B MAP1LC3C MAP2K6 MAP3K1 MAP3K9 MAP4 MAP6 MAP7D3 MAPK11 MAPK13 MAPK15 MAPK7 MAPK8 MAPK8IP2 MAPT MARCHF3 MARCHF4 MAST1 MATCAP1 MATK MATN2 MBP MCAM MCC MCF2L MCHR1 MCRIP2 MCTP1 MCUB MDGA1 MDGA2 MDK MEGF11 MEIKIN MEIS2 MET METRN MEX3B MFAP2 MFAP4 MFGE8 MFSD1 MFSD2A MGAT4A MGAT4C MGAT5B MGST1 MGST2 MIEF2 MILR1 MINAR1 MITF MKI67 MLLT11 MLLT3 MMP11 MMP16 MMP19 MMP2 MMP28 MMP3 MMP7 MMP9 MMS22L MN1 MNDA MNS1 MOB3C MOXD1 MPEG1 MPIG6B MPP1 MPP2 MPP3 MPPED1 MPPED2 MPV17L MR1 MS4A1 MS4A14 MS4A4A MS4A6A MS4A7 MSR1 MSRB3 MT3 MTCL2 MTCL3 MTMR7 MTNR1B MTTP MTURN MXRA8 MYB MYC MYCN MYL9 MYLIP MYO1F MYO3A MYO5C MYO7B MYOF MYOM2 MYT1L NABP1 NALCN NAPB NAV3 NBEA NCALD NCAM2 NCEH1 NCF2 NCF4 NCKAP1L NDST3 NECAB2 NEDD4L NEFL NEGR1 NELL2 NETO1 NEU4 NEUROD1 NEUROD2 NEUROD4 NEUROD6 NEUROG1 NEUROG2 NFAM1 NFASC NFATC1 NFIA NFIB NFIX NFKBIA NFKBIE NGF NGFR NHLH1 NHSL3 NIM1K NINJ1 NINJ2 NIPSNAP1 NIPSNAP3A NIPSNAP3B NKAIN1 NKAIN2 NKAIN3 NKAIN4 NKD1 NKX2-2 NLGN3 NLGN4Y NLRC4 NLRC5 NLRP3 NMB NMNAT2 NMRK2 NNAT NOMO1 NOVA1 NPAS3 NPB NPL NPPC NPR1 NPTX2 NPTXR NR0B1 NR2F1 NR3C1 NRBF2 NRBP2 NREP NRG1 NRIP3 NRN1 NRP2 NRROS NRSN1 NSG1 NSG2 NT5DC3 NT5E NTN1 NTNG1 NTRK2 NTRK3 NUAK1 NUMA1 NUTM2B NUTM2D NXPH1 NXPH2 NXPH4 NYAP1 NYNRIN OASL OBSCN OGFRL1 OGN OLFML3 OLIG1 OLIG2 OLR1 OMG ONECUT2 OPCML OPLAH OPTN OSBPL10 OSCAR OSGIN1 OSM OTX2 OXTR P2RX4 P2RX7 P2RY1 P2RY12 P2RY13 PABPC5 PADI2 PAFAH1B3 PAIP2B PAK1 PAK3 PAK5 PALM PALM3 PALMD PAMR1 PAPPA2 PAQR5 PAQR9 PARM1 PARP6 PARP8 PARVB PARVG PASK PAX6 PBX1 PBX3 PCBP4 PCDH1 PCDH10 PCDH15 PCDH17 PCDH19 PCDH20 PCDH8 PCDHA13 PCDHA3 PCDHB13 PCDHB14 PCDHGC3 PCDHGC4 PCDHGC5 PCLO PCOLCE2 PCSK6 PDCD1 PDE1A PDE1C PDE4B PDE7B PDE8A PDGFA PDGFB PDGFD PDGFRA PDK2 PDK4 PDZD2 PDZD4 PEAK1 PECAM1 PENK PFKP PGAM2 PGBD5 PGF PHF21B PHLDA1 PHLDA2 PHOSPHO1 PHYHD1 PHYHIP PI4K2A PICK1 PID1 PIEZO1 PIK3AP1 PIK3C2B PIK3CG PIK3R2 PIK3R3 PIK3R5 PILRA PKP2 PLA2G12A PLA2G3 PLA2G4A PLA2G4B PLA2G4C PLA2G7 PLAAT1 PLAAT3 PLAAT5 PLAG1 PLAGL1 PLAU PLAUR PLBD1 PLCB4 PLCE1 PLCG2 PLCH1 PLCH2 PLCXD2 PLD4 PLD5 PLD6 PLEK PLEKHA2 PLEKHA4 PLEKHA5 PLEKHA7 PLEKHB1 PLEKHG4B PLEKHG5 PLEKHH2 PLEKHO2 PLIN2 PLLP PLOD2 PLOD3 PLPP4 PLPPR3 PLPPR4 PLSCR1 PLVAP PLXDC2 PLXNA2 PLXNA3 PLXNA4 PLXNB3 PLXNC1 PLXND1 PMP2 PNOC PNP POLB POPDC1 POPDC3 POU3F1 POU3F2 POU3F3 PPARG PPFIA2 PPM1H PPP1R16B PPP1R17 PPP1R1A PPP1R1B PPP1R3B PPP2R2C PPP2R5A PRDM1 PRDM16 PRDM8 PRICKLE2 PRKAR2B PRKCB PRKD1 PRKG2 PRKX PROCR PROKR2 PROM1 PROX1 PRR36 PRR5L PRRG3 PRRT2 PRRX1 PRSS12 PRSS23 PRSS27 PRTG PSD2 PSD3 PSD4 PSG11 PSMG1 PTAFR PTCHD1 PTGDS PTGER4 PTGS1 PTPN6 PTPN7 PTPRE PTPRG PTPRJ PTPRN PTPRS PTPRT PTPRU PTPRZ1 PWWP3B PXDC1 PYCARD R3HDM2 RAB11FIP4 RAB20 RAB26 RAB29 RAB31 RAB38 RAB3A RAB3D RAB3IL1 RAB3IP RAB6B RAB7B RALGPS1 RAMP1 RAP1GAP RAP1GAP2 RASA3 RASA4 RASA4B RASAL3 RASD2 RASGEF1C RASGRP1 RASGRP3 RASL11B RASSF10 RASSF3 RASSF5 RBFOX1 RBFOX2 RBFOX3 RBM47 RBMS1 RBMS3 RBPMS2 RCAN3 RCL1 RCOR2 REC8 REEP1 REEP3 REM2 RENBP RETREG1 REV3L RFLNB RFX4 RGCC RGMB RGN RGS1 RGS10 RGS17 RGS19 RGS4 RGS6 RHBDF1 RHBDF2 RHOG RHOH RHOV RILPL2 RIMBP2 RIMS3 RIN1 RIN3 RINL RIOX2 RIPK2 RIPOR2 RIPPLY2 RIT2 RLBP1 RNASE1 RNASE6 RNASET2 RND2 RNF112 RNF125 RNF128 RNF13 RNF144B RNF182 RNFT1 ROBO1 ROBO2 ROBO4 RORB RPP25L RPRM RPS6KA1 RRAGD RREB1 RTKN RTL1 RTN1 RTN2 RTN4R RTN4RL1 RTP5 RUBCNL RUNX1 RUNX1T1 RUNX2 RUSC1 RUSC2 RYR1 S100A1 S100A11 S100A2 S100A4 S100A8 S100A9 S100B S1PR2 S1PR3 SACK1G SALL3 SAMD12 SAMD14 SAMD3 SAMHD1 SAMSN1 SANBR SASH1 SATB2 SBK1 SCAND3 SCD5 SCGN SCIN SCN1A SCN3B SCN8A SCN9A SCPEP1 SCRG1 SCRT1 SCRT2 SCUBE1 SCUBE2 SDC3 SDK2 SDS SEC14L2 SEL1L3 SELL SEMA3A SEMA3C SEMA3D SEMA4A SEMA4D SEMA4G SEMA5A SEMA5B SEMA6C SEPTIN1 SEPTIN3 SEPTIN5 SERINC2 SERPINA1 SERPINB1 SERPINB2 SERPINB8 SERPINB9 SERPIND1 SERPINE2 SERPING1 SERPINI1 SERTAD1 SERTAD4 SETBP1 SETD9 SEZ6 SEZ6L SEZ6L2 SFRP1 SFRP4 SGCD SGCG SGCZ SGIP1 SGK1 SGSM1 SH2B3 SH2D1A SH2D3C SH2D4A SH2D5 SH3BP4 SH3D19 SH3GL2 SH3GL3 SH3KBP1 SH3PXD2A SH3RF1 SH3TC1 SHANK1 SHANK2 SHC3 SHD SHF SHISA4 SHISA6 SHISA7 SHISA9 SHISAL1 SHROOM2 SHROOM3 SHTN1 SIGLEC10 SIGLEC14 SIGLEC7 SIGLEC8 SIGLEC9 SIRPA SIRPB1 SIRT2 SIX1 SIX4 SKAP2 SKIDA1 SLA SLAMF7 SLC11A1 SLC15A3 SLC16A10 SLC16A3 SLC17A6 SLC17A7 SLC1A1 SLC22A23 SLC22A3 SLC22A4 SLC22A5 SLC24A2 SLC25A19 SLC25A48 SLC27A1 SLC29A1 SLC29A2 SLC29A3 SLC2A13 SLC31A2 SLC35D2 SLC35F1 SLC37A1 SLC37A2 SLC38A6 SLC38A7 SLC43A3 SLC44A1 SLC4A7 SLC4A8 SLC5A6 SLC66A3 SLC67A1 SLC6A15 SLC6A6 SLC7A14 SLC7A2 SLC7A7 SLC8A2 SLC8A3 SLC9A9 SLCO2B1 SLCO4A1 SLCO4C1 SLCO5A1 SLFN11 SLITRK1 SLITRK2 SLITRK3 SLITRK5 SMIM10L2A SMIM14 SMIM18 SMIM3 SMPD3 SNAP23 SNAPC1 SNCAIP SNCB SNTA1 SNTG1 SNX22 SNX8 SORBS2 SORCS1 SORCS2 SORCS3 SORL1 SOX10 SOX11 SOX13 SOX2 SOX3 SOX6 SOX8 SP5 SP8 SP9 SPACDR SPARCL1 SPART SPATA18 SPATA6 SPATS1 SPATS2L SPEG SPHK1 SPHKAP SPI1 SPIN4 SPINK1 SPINT2 SPIRE2 SPOCD1 SPOCK1 SPON1 SPON2 SPP1 SPRED1 SPRY1 SPRY2 SPRY4 SPSB1 SPTB SPTBN4 SQOR SRCIN1 SRD5A1 SREBF1 SRGAP3 SRGN SRPX SRRM4 SRSF8 SSBP2 SSPN SST SSTR1 SSTR2 SSX2IP ST14 ST18 ST3GAL5 ST3GAL6 ST6GAL1 ST6GAL2 ST8SIA2 ST8SIA4 STAB1 STARD8 STC1 STEAP1 STEAP1B STEAP3 STK10 STK32A STK32B STMN1 STMN2 STOX1 STOX2 STRA6 STRIP2 STUM STX11 STX1A STXBP2 SUCNR1 SULF2 SULT4A1 SUN2 SUSD4 SUSD5 SVIP SVOP SWAP70 SYCP3 SYK SYNDIG1 SYNE2 SYNGAP1 SYNGR1 SYNGR2 SYNJ2 SYNPR SYT1 SYT13 SYT14 SYT17 SYT2 SYT3 SYT4 SYT5 SYT6 SYT7 SYT9 TAC3 TAFA2 TAGAP TAL1 TAL2 TASL TBC1D2 TBC1D30 TBC1D4 TBR1 TBXAS1 TCERG1L TCF12 TCF15 TCF19 TCF4 TCF7L1 TCF7L2 TCIRG1 TDRD6 TENM4 TESK2 TET1 TEX9 TFAP2C TFAP2D TFEC TFPI2 TGFA TGFBR2 TGIF1 THBS2 THEMIS THEMIS2 THRA THRB TIFA TIGD3 TIMP1 TIMP4 TIPE2 TKTL1 TLCD1 TLCD3A TLCD3B TLR1 TLR2 TLR4 TLR5 TLR6 TLR7 TM4SF1 TM6SF1 TMBIM1 TMC6 TMC7 TMC8 TMCC2 TMCC3 TMEFF1 TMEFF2 TMEM100 TMEM106A TMEM108 TMEM117 TMEM121 TMEM130 TMEM132A TMEM132B TMEM132C TMEM132E TMEM144 TMEM14A TMEM150C TMEM151B TMEM178A TMEM229B TMEM243 TMEM255A TMEM273 TMEM35A TMEM35B TMEM45A TMEM47 TMEM51 TMEM52B TMEM63C TMEM64 TMEM74 TMIGD3 TMSB15C TMT1B TMTC2 TMTC4 TNF TNFAIP2 TNFAIP3 TNFAIP6 TNFRSF10B TNFRSF11B TNFRSF14 TNFRSF18 TNFRSF1B TNFRSF25 TNFSF15 TNFSF8 TNFSF9 TNR TNRC18 TNS3 TOM1 TOP6BL TOR4A TPBG TPP1 TPSAB1 TPSB2 TPST2 TPTEP2-CSNK1E TRADD TRAF1 TRAF3 TRAF3IP2 TREM1 TREM2 TRIB2 TRIM14 TRIM2 TRIM25 TRIM3 TRIM36 TRIM38 TRIM46 TRIM58 TRMT9B TRNP1 TRPM8 TRPV2 TSC22D4 TSHZ1 TSLP TSPAN11 TSPAN12 TSPAN18 TSPAN2 TSPAN7 TSPOAP1 TSSK3 TSSK4 TSTD1 TTC28 TTC9 TTLL7 TTYH2 TUBA1A TUBB TUBB3 TYMP TYROBP UAP1L1 UBE2E2 UBE2QL1 UBL3 UBTD1 UGT8 ULK1 ULK2 UNC13B UNC5A UNC5C UNC5D UNC79 UNC93B1 UPP1 USP2 USP35 USP43 USP9Y UST UVSSA VAMP8 VASH1 VASH2 VAV1 VAV3 VAX2 VCAN VEPH1 VGF VIP VSIG4 VSTM2B VSTM2L VSTM4 VWF VXN WAS WDFY4 WDR47 WDR49 WDR86 WFDC1 WIF1 WIPF1 WIPF3 WLS WNK2 WNT11 WNT2 WNT3 WNT5A WNT7A WNT7B WSCD1 WWC1 XIRP1 XKR4 XKR7 XYLT1 YPEL1 YPEL4 ZACN ZBTB18 ZBTB20 ZBTB46 ZBTB8A ZC2HC1A ZCCHC12 ZCCHC18 ZCCHC24 ZDHHC13 ZDHHC14 ZDHHC23 ZFHX2 ZFHX4 ZFP36L2 ZFTA ZIC1 ZIC4 ZMAT1 ZMAT3 ZMAT4 ZMIZ2 ZMYM3 ZNF135 ZNF185 ZNF267 ZNF292 ZNF33A ZNF33B ZNF365 ZNF395 ZNF425 ZNF469 ZNF471 ZNF491 ZNF503 ZNF521 ZNF536 ZNF540 ZNF560 ZNF704 ZNF713 ZNF737 ZNF793 ZNF804A ZNF821 ZNF836 ZNF852 ZP3 ZSCAN2 ZSWIM5
Column: 41467_2024_48118_MOESM4_ESM.xlsx-DE_Fetal_CD140a_vs_CD140a--Ensembl_ID

Paper: PMC11079006 (part 1 of 3)
